Paper: PMC3728200
Source: Rummagene, which extracts columns of genes from supplementary tables. Genes are given as human symbols even where the study used another organism, and not in the table's order.

Column: ebo-9-2013-275.nxml--Gene
Caption: 321 involved formation of a stop (TGA) codon rather than a missense mutation (CAA; **Table 1**)  Asymmetric pattern of CGN codon germline mutation in tumor suppressor genesTP53RB1APCVHLATMMSH2MLH1
Genes (7): APC ATM MLH1 MSH2 RB1 TP53 VHL
